Gene lists read by software from the paper's tables and supplementary files (Rummagene). Names were converted to human gene symbols, whatever the organism studied; row order is not kept.

Genes (13): C1QBP, CROCC, DHX9, EEF1D, EFTUD2, ENO2, ENO3, FSCN1, HNRNPC, HSP90B1, HSPA1L, INA, LDHAL6A
Column: mmc16.pdf-0-Unnamed_0
Caption: Result and Discussion section. Interestingly, we confirmed several data from other proteomic based studies (**Table S15**)  Table S15Proteomic ATM studies in comparison

Paper: PMC3426930
